Paper: PMC4547931
Source: Rummagene, which extracts columns of genes from supplementary tables. Genes are given as human symbols even where the study used another organism, and not in the table's order.

Column: v1.xml-Table_2-Gene
Genes (9): PTGES2, ALOX5, PTGES, PTGS1, ALOX5AP, FADS1, PTGS2, FADS2, PTGES3
